Paper: PMC11522900
Gene lists read by software from the paper's tables and supplementary files (Rummagene). Names were converted to human gene symbols, whatever the organism studied; row order is not kept.

Column: au4c00487_si_001.pdf-0-S4
Genes (11): FAU, HTR1E, RPS17, RPS18, RPS19, RPS20, RPS23, RPS26, RPS27, RPS28, RPS29
